Paper: PMC5595094 (part 3 of 3)
Gene lists read by software from the paper's tables and supplementary files (Rummagene). Names were converted to human gene symbols, whatever the organism studied; row order is not kept.

Column: jcav08p2643s2.xlsx-List_3-Unnamed_2
Caption: Supplementary Table S5  Click here for additional data file
Genes (2059): GBA2, ATP5F1B, LGALS9B, FCRL5, CTNND1, ANKS1A, TIAL1, TMTC2, TTL, EPHA6, ADGB, MIDEAS, COMMD4, DUSP18, ZP2, FHL1, HNRNPD, DERL1, PRR20A, CEP164, PREP, DLG2, DPYS, CEACAM3, FIGN, VGLL4, TRIM47, TFEB, OSBP, PAIP2, SYNE2, CDC45, ATL1, SENP3, RASGRF1, NTPCR, CREG1, CDS1, PIH1D1, CASQ2, CTBS, CTAGE1, ACY1, CLVS1, CLEC4E, ARX, DGUOK, PCDHA2, GOLIM4, CELSR3, MMRN2, NCCRP1, SGK2, MEF2B, ARMC8, HSFX1, ZDHHC15, PHC2, USP28, PPP3CA, TCAF2, LRRK2, VAX1, CNOT8, GATA5, RERG, MARVELD1, ZFAND4, EVC, GRIA1, CELA3A, GIGYF2, B2M, POLE4, PLEKHS1, IL20RB, C9orf152, TIPARP, COMMD3, NQO1, PIK3R5, CCL22, ANO1, ZNF416, CROCC, IKBKB, SLA, CSTL1, PSMB2, HPS3, MPHOSPH9, MCAM, ADAMTS13, BEND7, SERF2, LRP3, ARHGAP8, SYDE1, CAMKK2, PLB1, PIGZ, TMEM268, SPICE1, ADAMTS1, MRPS16, EMC10, SYF2, DAPK3, TTLL3, LOC728743, TMEM218, OTOF, PER3, SSTR2, TOMM40L, TRIP13, BMP8B, RCC2, ANAPC7, FANCE, TAPT1, ATG2B, TMEM86A, AUH, CCDC30, FRMPD1, CELF1, PRR14L, REEP5, RGS7BP, ZNF446, ZNF337, GATM, NUP50, LAMP2, ZNF764, RAPGEF2, FOXM1, NUDT13, DUSP3, CPB2, FADS1, FCGR2A, NR2F2, CSNK1G3, PRDM11, ZNF800, APOOL, PHETA1, CHRNB4, MYRIP, TAB1, CFAP184, C5orf58, FAM219A, FES, ZNF740, DTHD1, LARP6, MPPED2, ACTN1, UPB1, SLC35F2, GZMA, FBXW7, CDH26, BTG4, FAM117B, ZBTB32, NCMAP, CLEC10A, C16orf86, EXD2, SF1, KTI12, SIGLEC1, GHDC, NDRG4, NAA16, GPR82, CHRNA2, LRRC75A, C3orf18, ZNF747, ZNFX1, TRIM27, EXOSC2, TLR4, FOXP2, NT5C1B, TESK1, TYK2, MAL2, LYPD6, TMSB15A, NEO1, TIMMDC1, AGK, NFATC4, HTR3E, ZNF853, C14orf180, EDEM3, RPL11, ESYT2, TMED10, MAP3K19, PARM1, ATP1A2, H2BC15, SLC35E1, TICAM1, SMARCC2, SLF2, GABRP, PPFIA1, TRIM22, SLC17A3, SEZ6, ANO6, PTPA, KLHL18, CYP4V2, TTC14, REM2, TUBB6, MYO7A, SCNN1A, WASHC1, CCNI2, TTC8, KLHL24, EPPIN, KRT38, SORCS1, SLC11A1, PI16, SYNE1, OGA, ADAM15, ADARB1, GPD2, IGF2, MYBBP1A, PRDX6, OXA1L, UBP1, MACROD2, CCNL2, CYBRD1, OCIAD2, HDGF, RPL26L1, CBS, CDCA7L, SGO1, RAB12, CASK, ZNF385A, CAMK2G, MYRFL, FUT8, SLC30A6, R3HDM2, PTPN20, PDE6D, CBX3, RPS19BP1, CPLX3, PKD2L2, EPPK1, ACAD8, FAM234A, MFSD2A, SEPTIN3, MAB21L3, WIPF2, CBLB, CSNK1D, CRB1, STKLD1, MX2, PDZD4, FMNL1, ERCC5, KIAA0040, MMP24, SLC6A16, ICE1, TAF5, SLAMF1, NADSYN1, SYT3, KCNK1, BTF3, LEP, CCDC6, RELL1, OARD1, PNLIPRP2, ZBTB22, AUP1, ANKLE1, AP1B1, TBC1D8, SAXO2, DYNLT5, CD34, RHOBTB1, ANGPT4, CLTRN, C3orf38, C16orf46, RXRB, MAN2A2, ITIH4, GSAP, DFFB, PABPN1, ZNF397, MYOM3, DLST, UNC80, KIAA1328, KMT2E, MED15, DGKI, ZNF250, RAD52, LIN9, PLA2G5, ABLIM3, EPHA3, PIWIL1, MT1X, EXOSC3, ZNF526, MXD3, GPM6A, ZNF185, S100P, ARHGEF33, KCNRG, ACTR2, IFT52, DDX31, KLHL5, MAMDC2, SYNE3, EXOC7, OR7D2, ANO4, ANXA8, TIGD6, ECM2, SHROOM3, CACNG7, CAMTA1, SNX11, PIGF, CARHSP1, VTI1A, CPEB1, PDAP1, DNM2, BCL2L15, C5orf47, ACAD10, IL1B, BCL2L14, TMEM150A, HMGN1, TBL2, GPC6, PLPP6, LHFPL3, HLA-DRB3, LIAT1, SAMD9L, NCKIPSD, TFAP2B, PRTFDC1, FBXO36, CRMP1, HS3ST5, VPS52, SRM, BLOC1S5, BCR, TSPOAP1, RASGRP3, CAPN14, MIP, TMPRSS11F, ANKRD53, CHST12, ATP11B, SCARB1, PCSK9, RMND5A, GATAD1, PIKFYVE, UMODL1, NXPE4, PHF6, SYNGR3, BRWD1, RRAGA, BHLHE41, ZNF627, MARCHF5, FLNA, HNF1B, THADA, CYP2F1, PKD1L2, ARL8A, GSTM2, RIOK2, MARF1, GCA, CADPS, ZSWIM8, GATA2, PHF10, ZSCAN32, ERMN, ADISSP, PTPRA, CD300A, DHX33, BRD3OS, WNT9B, VEPH1, TRARG1, METAP2, GRN, HP1BP3, ADAMTSL4, SERPINB3, SEPTIN8, EIF2B5, TRIM21, GLDN, TLCD3B, COX5A, AFM, MS4A8, RAG1, PPP1CB, YPEL5, SMC4, IFT43, FKBP6, DISC1, KCND1, GYPB, TESPA1, BAHD1, MRGPRX2, SEMA3G, DENND6A, ANK1, PTCHD1, ARID5B, GPR68, EIF3I, POLR3D, WBP11, PCDHA7, JADE1, ELP4, LAIR1, SCLY, RBMX, BRPF3, SYNRG, ZNF618, CWC15, TOB2, RNF135, OSBPL11, P2RX4, FXYD5, AACS, CCDC169, PABIR2, PPFIA4, SIAH2, HPCAL4, FOXR1, MBL2, TSPEAR, NDUFB5, C16orf89, ZDHHC22, STRN4, HNRNPR, TMPRSS12, PLGLB2, MIF4GD, MAPKAPK3, ZNF707, SPR, CYP2A7, SSR2, FCGR2C, GPR4, FUT6, SAGE1, GBP5, RPL28, IGSF1, FAM149A, DAAM2, SMARCD1, WDR37, FOXO3, C1orf226, HOXA1, SMAD4, HAP1, CASZ1, PAX9, KIF13B, GTF2H4, ADAM28, INTS14, MNT, ZSCAN22, TEX261, SCN5A, PAX4, MRAP2, ATG16L2, PRICKLE4, RAD51C, SRD5A2, FAM219B, ALDH2, NANS, PLD1, PIP4K2A, CYP2D7, FAM149B1, CAPN15, RNF185, THAP6, ZSCAN9, PTPRD, NEK11, GRAPL, MLST8, GPATCH3, UBQLNL, LASP1, TUT7, LCP1, IRF5, C14orf93, SLC20A1, CSNK2A2, KCNA6, DEDD, USP34, KIF5A, PPP2R2A, CCDC190, KRTAP10-7, HMOX1, UBE3B, HCLS1, NLRC3, FRMD1, EXOG, PTDSS2, KCNC4, NMB, NRM, RPS6KA1, DRC9, HIPK1, UCMA, NFX1, SNED1, TRIM67, DDX1, NR1H2, LCE2B, MOSMO, C8orf82, KLHDC3, SLC28A1, CD177, RNF2, AP2A2, ACOX3, ANP32A, PCDHA10, NFXL1, ACTBL2, KRABD5, LENG9, KRAS, SLC35G1, GTF2A1L, FRZB, SLC6A8, SV2B, LPXN, SEMA4F, NOD2, SLC18B1, SELP, PIGG, AKIRIN2, SCAMP2, CREBL2, SEPTIN4, JPH3, RNASE9, RUVBL2, NDUFAF1, ST8SIA5, SLC52A1, ZFYVE27, HNRNPDL, DKK3, TOMM6, TBX15, ANKRD52, SCN4B, TTPA, DHODH, SLC4A1AP, OXER1, LAMA4, HPS5, FOXD4L5, RNF208, TMEM214, ZDHHC2, ZNF2, SLC25A13, BMS1, VPS50, CR1L, FAM167A, CFL2, UNC45A, KRT85, PRR5L, BSPRY, COG3, MORN4, UBXN1, HSPB6, EML6, MAGEE1, TRIM4, HEPACAM, PSMD11, KCNQ1, SH3PXD2B, SPPL3, PSG1, TAF1, DDC, CRISPLD2, FIP1L1, HECTD1, FAHD1, RHOQ, GRK3, SOHLH1, SMOC1, TLE1, RIPK3, TRMT10B, CAMK2N2, NTM, HEBP1, CCL14, HDAC6, TIPE2, ATP23, SLC71A2, ZNF469, RPL7L1, DAND5, KLK2, PAX3, RABGGTB, PCGF2, SLC25A15, FHAD1, ANGPTL7, SLC20A2, ANXA6, MYH15, GDE1, RSAD1, NFASC, GBP4, CSKMT, SAMD4A, LIX1, RIMS2, DIP2C, ACER2, RHBDF2, ACBD6, KEL, CHD2, ZMYM1, CEACAM5, ERICH1, SF3A3, TRIM11, CMKLR1, WIPF3, MAPK8IP2, FAT4, CDK1, ZNF462, RIPK2, C9orf78, MUC12, ADPRS, KMT5C, MTNAP1, GLIPR2, DYNLRB1, CCDC150, EFCAB11, HEG1, TNFAIP1, GGTLC2, ZMYND11, ZCCHC2, SLC2A5, TENT4A, ESCO2, ADAMTSL5, SYT15, RPL22L1, GREM2, FAM120B, CYB5D1, JAM2, FAM221A, DTNA, TRIM9, DLGAP4, ANKRD33, TMEM109, ZNF318, LRRC37A2, DIRAS2, PRKD2, ITGA7, NISCH, CD5, CATSPER2, RBFA, ZSCAN2, MAP3K4, DBNL, KLHL13, ABCG1, FUT2, OTUD7B, CYP11B2, MBD6, MAPK10, TANK, MYH6, DND1, TRPM6, CD28, RLF, RALGAPA1, FSAF1, BZW2, SLC47A2, CYP1A2, RNF20, CRHR2, LRRN2, ALDH3A2, GRWD1, NTRK3, MOCS1, NKRF, CPXM2, RDX, KCNE1, PAEP, RNF38, PANK2, MACC1, SIPA1L1, PSMF1, MESP2, FAM153A, URGCP, GFAP, SPOCK1, STON1, XDH, FIBIN, CXorf38, PTGR3, MEAF6, DDHD1, RHD, LRPAP1, VPS13D, EHD3, ZNF169, POU4F2, MAP6D1, TENT4B, VPS45, GGA3, CLEC5A, USP46, CPNE2, MSANTD4, CELF2, TNNI3K, LRP1B, GLI3, DPYSL5, ISY1, TARS3, KHDRBS3, TPD52L3, PCDHA3, TMEM41A, FILIP1L, SLC29A4, SP5, CUL4B, ABRAXAS2, DDX11, ALPG, CAD, FBL, CD9, CHAF1B, STARD13, HIVEP3, TRUB1, SPATA18, EPB41L2, DYNC1LI2, ZER1, RGSL1, SETDB2, CLASP2, MINPP1, IL17RB, HROB, PTCD2, SMARCA5, TMEM53, ZBTB5, UBTD1, EMID1, GIPR, ASXL1, SLC45A3, CD300LF, THNSL2, NOG, PPCS, HAPLN3, AGO1, TMEM8B, RAB18, STAB2, MAPK8IP1, PAPLN, PLXNB1, ZNF385B, CASP10, SNURF, DIO1, FGFR2, SRP72, RASGRF2, PDSS2, SCUBE1, SNX24, PSAP, CDPF1, SLC4A8, POLA1, NFKB1, EGFR, SYT9, TNRC18, DHX9, MTHFD2L, CCDC146, RB1CC1, RNF40, SERTAD1, TTLL5, SIDT1, DDX20, ATP4B, RAB35, SUMF2, GABPA, SS18L1, TDRD10, TMEM215, KRT9, CYP3A5, HS6ST1, PIGS, GUCA2B, ZNF623, ABCD1, PDE4D, IL17C, LBX1, KRABD4, STAC, SEC14L2, PPP1R18, MMGT1, NUP205, MAX, PLPPR5, SEPTIN12, ZNF511, PCBP4, KIDINS220, SLTM, CLASRP, SLC2A6, MARCHF7, STAT3, WDR43, ABHD4, GOLPH3, GJA4, DMAC2, CEP72, RNF123, KIT, PHF12, AGPAT2, THBS1, USP9Y, APLNR, RALGAPB, ZNF616, ZNF488, BEX2, FNDC5, LRR1, WWP2, AP1M2, CTLA4, RTN3, PCDHA1, SLC38A3, HLA-DRB5, NSUN4, SPTBN1, PRPS1, TCEANC, SZRD1, CTSO, SCN1B, ASB4, LCK, DNAAF8, PCDHA4, CORO1C, TYW2, TRIM5, WFDC6, HERC1, ZNF81, ADCK2, ARSG, NRN1, SIGLECL1, ZNF341, TRMT13, PRPF31, SPATA31H1, EIF2B3, MTM1, HNRNPC, SHISA5, PPP1R8, FAM107A, MAN1C1, COX6B2, EXD1, ATP5MC3, HLA-DOA, CDIP1, TM2D3, MARK1, CGREF1, CCKBR, ANKRD44, DSE, ADGRA3, SF3B1, WFS1, NBEAL2, PSME3, STK32B, RAB11A, RMDN3, NIBAN1, WBP2, ARHGEF37, SMTNL2, ELMOD3, VPS26A, CCT2, KCNA7, PGAP2, GRIA4, DCAF12, C11orf24, ABHD18, GLMP, DOCK2, BLTP3A, FAM177A1, RANBP9, ATOX1, RPS27L, SFXN3, KMT5B, TACR1, PRC1, EIF4H, AURKA, CYP2U1, OSBPL9, ZIM2, LATS1, SRSF4, TUSC2, KCNK13, AFMID, RHEB, ATP5PB, TMEM44, SERPINE2, H2AZ1, DCBLD2, NPL, PKP2, TMEM45A, SRSF10, VSIR, SYT13, MAPRE1, HRH3, PELI2, ILRUN, ZNF273, CNOT7, VNN2, CHMP6, SACK1F, FCRL2, RPP25L, GDF11, PDLIM5, ZEB2, SNAPIN, NPEPPS, ABHD12B, ERCC4, SCRT2, C2orf76, ZFX, MEOX2, SYS1, ANKRD17, SMG6, ZNF76, HRH1, BARD1, CUEDC1, ZNF544, ATP1A4, KLHL21, FCAMR, CBLN3, LMNA, SOCS7, GSDME, TDO2, CELF5, SMG5, ELMO2, CABYR, ATXN7L1, MRPS22, VEZF1, AAR2, TAF9B, SCMH1, EIF5B, ACO2, CARF, AGPAT1, SH3GL3, MMP11, ODAM, POLM, ST6GALNAC2, TBC1D24, CD8B, PCDHA13, CFAP65, NFAT5, POLDIP3, ZBTB24, SHPRH, IPO4, DENR, CDKN2AIP, GMEB2, POLDIP2, RABIF, FOXD4L3, ATOH8, TRIM14, TBC1D10C, ZNF217, CCL19, HDAC1, HMGCL, FBXO38, UBE2Z, CYP4F22, WDR41, RBFOX3, CCDC191, GABBR2, SMCO3, RFC1, SLC44A2, UCHL5, SLC7A1, RAP1A, ATXN7, HLA-DRB1, EPB41L4B, PASD1, DHDDS, ECHDC2, RCOR3, LGI1, ATF7IP2, GPR183, ERN1, CNNM3, GIMAP8, CTPS2, WFIKKN2, SMAD3, RUSC2, SASH3, HYOU1, NAIP, ZNF207, OMG, PPM1G, MTURN, ANXA8L1, ARHGAP45, TMEM260, PPAT, HSF4, IL2, STK10, XPNPEP3, HAS3, MAPKAP1, C16orf82, A2ML1, DCTN3, SOHLH2, ZCCHC17, PITX3, GID4, GALNT10, SLC35E3, ITSN1, KEAP1, HEXB, SLC15A3, MAPK13, CLN6, AK1, CCDC167, KLC4, PDCL, APOL1, HCRTR2, CFAP91, CENPF, PALM3, ATRNL1, CD163, LIMK1, TMEM39A, PCSK1, KAT2B, S100A1, CRACR2A, SNX20, AKR1E2, AKAP9, DHRS7, LOXL2, TRMT61B, ZSWIM3, GRIA2, CCDC86, SNRPN, HAAO, CCDC197, KL, ADHFE1, NEU4, ANKRD42, CALHM2, SEPSECS, FAM110B, IGSF21, GPM6B, CD276, MAP3K5, RBM4, SHE, TSN, CD24, SFPQ, NLRP3, KCTD16, SH2D4B, MCHR1, CCR2, ZMAT2, TSPAN17, PI4KB, UBASH3B, DGKZ, YPEL3, HRH2, PLEKHG2, PPP1R3C, PCDHA12, NCOA4, PXDN, PDCD1, VSNL1, PCDHAC1, PCNT, SEC24C, PPP1R1C, ZDHHC18, WNT8B, FXYD6, CYB5D2, SPRYD3, SLC30A9, CYP46A1, SUV39H2, IQCE, SLC9A5, TDRKH, PAAF1, SEPTIN6, ABT1, PLCD4, RABL6, SLC8A2, RSPO1, ST3GAL3, TRPM2, NUMB, PLEKHB2, WDR82, SMR3B, CREB3L4, TET2, PIK3IP1, RAP2C, MFAP1, SNAPC3, CABP7, PTPRM, ALG6, RAB11FIP5, CCR9, ZNF517, MRI1, CEACAM21, RECQL, SEC61A2, HDAC5, GRAMD1C, PRND, HYAL1, GLIS3, LRP1, KAT8, ZNF90, MERTK, TMEM106B, NOL12, IFRD1, PAPSS1, RCL1, CALM3, BEX1, DCAF17, GTSF1, NDST2, SNRPB, GTPBP1, SYNPR, PPP2R5A, CCSAP, INKA2, LIMK2, CFTR, RANBP17, SULT1E1, LGALS3BP, KBTBD2, PARVA, CLNK, IL15, SH3KBP1, CDH23, KBTBD11, MROH7, LCP2, ZNF678, KIAA1755, S100A16, ADCY6, LCE2D, TTC33, RRM1, NACA, ANKRD46, WNT7B, PDIA5, FAM217B, AKT3, PRKRA, RPL10, CRTC3, EDAR, MTOR, TRIM6, PCDHA11, EP400, CIAO3, ITGA10, SAMD5, RAB31, DRC1, AMZ1, RNF17, PHYHD1, TRAK1, PDLIM7, ISOC1, PPP1R10, CDH1, APC, SNCAIP, DSTN, RHOT1, PCGF6, FAIM, CLCN5, ATP8B4, BET1, FAH, CNTLN, MYL10, TLE5, KLF6, PRELID2, PCDHAC2, ABCA13, ACVRL1, FZD3, SUDS3, ASB10, CS, DCTN5, GNPDA1, PTPRC, NAA35, PBX2, KHK, ROBO3, TRIM62, BHMT, TRIM25, PAM, INTS13, HCAR3, ZNF655, MRPL30, TRIM26, SYN1, ITK, DENND10, MPND, NSUN7, TMEM39B, STX2, EEIG2, INO80B, LRRC28, RFX7, THEM4, UBE2D4, TSPAN16, CACNG1, CFAP20DC, ZNF410, CDH3, PACS1, DIPK2B, PIP4K2C, BDKRB1, BCL9L, CHMP1A, ALG10, AHNAK, HLA-DRB4, GSTM5, TBC1D10B, TTC21A, C8orf74, CCDC9B, SORBS1, ITPK1, SMARCE1, MCU, STK11IP, CDKN2A, MYOC, ELOVL6, WDR90, SMYD2, CSTPP1, TET3, RPRD1B, CCT3, PCDHA8, TXLNB, SP1, SLC22A25, TSPAN14, HERPUD2, SRSF5, SCAF4, SLC36A1, BMP1, KALRN, CD22, KCNS1, WT1, VASP, ZNF367, LYPLA2, LMAN1L, PTGES2, DIS3L2, KIAA0513, TRIM33, CEP95, DDIT4, EDN1, RTN4, SLC16A2, POC1A, FGF13, FRMD6, CMTM3, SLC2A4, LY6E, HBEGF, CTNNBL1, MOBP, FAM174B, VWA3A, LYPD6B, IDUA, ZNF585A, IGSF11, IFNGR2, SLC25A45, ARHGAP25, RDH8, CSGALNACT2, KIF1B, HOXC5, SNAP91, TMEM164, EFNB3, LRRN1, MID2, ABHD10, ZNF649, RABGAP1L, DLG1, BAALC, SCARF1, MACO1, CBLN4, PCDHA6, ANKRD13B, SDR39U1, SIM2, SLC4A4, CXCL14, MEX3B, KCNQ3, HMGA1, SFXN2, PRKAA1, PIN1, DST, FUT4, PDZK1IP1, TTLL4, HMBS, PTGES3, FCAR, CLEC17A, TBC1D7, CCDC110, ANKAR, GNPNAT1, CCL5, ZNF233, CNTN5, NR2F6, HIGD1B, SSX3, RNF10, DHX37, SSX2IP, STIM1, ADD2, KLHDC10, UBXN8, IRX6, DLL4, GPHN, RAB32, KLK13, MDK, FOXL1, F5, MBOAT7, HOXB6, HDAC9, ADAMTS19, CHRM5, KAT6B, EDEM1, MME, TMEM140, PHLDB2, TRAT1, HPS4, EIF4A1, ABI1, IL10, LYRM9, CTCF, TOMM40, ARHGEF9, CNTD1, ZFP3, TMEM222, KRTAP5-7, CBX4, PDXK, RNF41, VAMP2, HFE, DOCK3, VXN, PKHD1, SEC23IP, KRTAP5-8, HDAC8, CLDN15, CXorf49, CDH11, APOBEC3C, HPCA, TMEM151A, FHIP2B, USP36, PLCB2, CRY2, CRIPTO3, PI4K2A, PJA2, TBC1D25, BTNL8, TUBA8, TIRAP, GRAMD1A, LGALSL, DAGLB, HMCN2, TP53I11, EXOSC7, NDUFAF3, POU2F1, ATP9B, KLHDC2, TANC2, MED24, ACACA, ENOX2, FSTL1, TTLL2, PGLS, RARG, ESRP1, NIPA2, NGDN, SATL1, DNHD1, POLE3, CD4, SPIRE1, HCAR2, UGT2B17, CHRNA6, PTBP1, AXDND1, NKD1, AASDH, ZNF133, TAF8, SATB2, SPACA4, CD209, ADH5, BABAM1, SPTBN2, SYT7, EDN3, UBR4, REEP3, EDRF1, ARF5, LYZL6, MTRR, USB1, PPME1, WDTC1, SPMIP5, AMACR, EMX2, WSCD1, CAPN5, ERGIC3, OMA1, SYCE1, PAN2, PA2G4, AMMECR1, CWC27, DRG2, PDE12, SORBS2, KLC1, ANKRD36, SAP30BP, FAM32A, AIFM1, MYCL, ELOVL2, CASTOR1, ABCC10, SYPL2, MFAP3L, MEDAG, RBMS3, MUC2, FBXL22, CORO6, FCSK, SNX29, MICAL3, DNMT3A, RACK1, THEM6, CPNE6, ARHGAP44, MEF2A, B3GALT6, RIPK1, GFOD1, SLC25A4, CES3, GGT7, THUMPD1, PCDHA9, SGPL1, DNAAF9, SACS, CXCL9, SLAMF8, PAK6, ANGEL2, EFCAB5, ADCK5, RPS7, SARS2, LIN7C, NFYA, ERAL1, CERS3, PLOD1, GNPTAB, DMBX1, UBE2F, CYP21A2, GPALPP1, ATPAF2, APOBEC3D, MYO5C, RGS3, THOC2, BCKDK, VPS13B, HDGFL3, DPT, CACNB2, PDZD7, ITGAM, CSGALNACT1, TRAPPC14, CDH19, ARID2, P2RX5, NUCB1, PRPF38B, EBI3, CCDC141, C1orf52, KHDRBS1, NSUN3, FOXD4L4, CAMKK1, FGD6, C2, GGA2, HTR4, SYPL1, RWDD4, ZNF527, FBN2, BACE1, ODR4, ETV3, KRTAP5-4, HMOX2, EBF3, ARSB, SMAP1, HLA-E, IL2RG, FCGRT, IP6K1, CAPN10, HSD17B1, AQP6, UQCR10, ZNF708, MCRS1, PML, HSD11B1L, ASCL1, CD47, SEC14L4, ACVR2A, RBBP5, NPFF, C2CD4C, CDR2L, PPP2R5C, CSF2RB, CFAP74, INTS8, FAM20C, ROBO1, FAM217A, SCEL, EXT1, GPAM, PCDHA5, B4GALT3, HIGD1A, LRRC19, B4GALT6, ZNF189, HOXD1, NHLRC3, GOLPH3L, CFAP47, DORIP1, UNK, U2AF1, CDC6, HACE1, INHBC, LPAR5, USP48, CASC3, TNFRSF1B, CTNNBIP1, PCDH19, RNF31, SGCA, SV2A, BAG1, SCARA5, NOTCH1, TTYH1, ZNF704, PITHD1, STMN1, FOXD4L6, PROP1, MTUS2, BLZF1, DCP1A, GNG3, HAPSTR1, PCDH20, BCAP31, HLA-DRA, MS4A6A, BCAS3, HTRA3, CATSPERG, RBM44, CD244, C8orf58, MYO9A, CEPT1, CSF2RA, NTRK2, RNASEH2A, CLINT1, PXK, RFX4, L3MBTL2, CHST6, RBCK1, ILF3, EPS15L1, WARS1, ADRA2B, EIF2B1, STEAP2, UBE3D, FARP1, GRIN1, GON4L, SLC39A4, ROBO2, HOXC10, CDC50B, PPP4R3B, BICD1, SGTA, RTCA, FAM171B, PPCDC, CAPN6, C1QA, SIRPB2, PHACTR4, OCIAD1, ASPRV1, BCL2L11, SF3A1, NFIA, PTPRE, NXF3, ARL4A, ZMYND8, FRAT1, MARK2, DRC8, LPCAT4, BTBD19, AQP1, HNMT, CD79A, SERPINB2, TIMM17A, TMEM186, NAMPT, ODAD1, CHEK1, RFNG, MPDZ, TOM1L1, DACT2, KLHL3, RPL22, KLF5, MAPDA, ICAM4, APOBEC3A, P4HA1, RAB6B, GRIA3, C11orf58, EXOC3, HEXA, CHCHD2, SGSM3, FAM120C, IPO8, TERT, SSBP1, HAT1, MXI1, SNN, OXLD1, FYRD1, ZMIZ2, MRPL49, ADD1, PKP3, IFNAR1, ARHGEF10, RHBG, NDC1, CA7, DDX21, CD248, FTSJ1, TPO, IL33, USP33, GPD1, PRRC2B, MAN1A2, ARL4C, SETD3, MPEG1, PEG10, SNCB, ABHD1, LPAR1, MYLK, AP4E1, EMB, PAX8, MAFB, PSMC2, GANC, AGFG2, TBCEL, MGAT1, CILK1, CA4, ALDOC, ARSI, CAPN3, SHC3, SLC25A23, DNAJB5, WNK1, CYB561A3, VASH1, LGALS9C, KCNH4, B3GAT1, KDM4B, MIGA2, ARAF, TMEM9, LDB2, CSMD2, SNX22, CHTF18, PMPCB, PSMB11, ATAD3C, SLC46A3, ARHGAP30, LRP2, KCNJ10, CTNNA1, GABRA2, ZBTB1, CDK8, INPP5K, ANKDD1A, MAPK6, MAOB, NIN, CSF3R, MSL2, MRPS25, RGS7, CYP2A6, TGOLN2, TLE4, IL17A, EMC1, CYFIP2, CDIN1, CDK2AP2, DECR2, EPB41L3, GDF2, STOX2, NCLN, EPCAM, LRRC59, OASL, SMIM14, ACER3, ARHGEF2, ADGRD2, DLC1, SSH1

Column: jcav08p2643s2.xlsx-List_3-Unnamed_3
Caption: Supplementary Table S5  Click here for additional data file
Genes (1321): HOXB6, FKBP6, TOMM40, MYO9A, SLC28A1, PCDH19, C5orf47, AMZ1, YPEL3, SCMH1, NOD2, ZFYVE27, MERTK, ITIH4, HS6ST1, CRTC3, PI4K2A, CLNK, THAP6, PCDHA11, MRPS16, CAMKK2, CBLB, TEX261, MMRN2, APC, HIPK1, GBP5, ELOVL6, MRPS25, ABT1, SEPTIN12, PTDSS2, ANKRD17, MOBP, ACTR2, CRHR2, TSPOAP1, TRIM62, ATP6V0A1, LGALSL, TBC1D10C, PCDHA5, NDUFB5, ZNF805, VTI1A, SF1, NUCB1, SIRPB2, STPG1, HP1BP3, SHISA9, SYNPR, DHODH, FCRL5, SLC29A4, CDIP1, SF3A3, ZEB2, SMG6, SYT7, ING5, UBASH3B, RAP1GAP2, GIMAP8, STRN4, PRDM11, CDKN2AIP, BAALC, SSX2IP, MED15, CRAMP1, PAK6, MDM4, LCP2, SLC44A2, ZER1, TMEM215, SLC9A5, SFXN3, SLC36A1, GON4L, CDCA7L, LCE2B, BCAP31, TMEM140, CD34, HAP1, CD163, TMEM25, ROBO2, DRC8, CDH1, SUDS3, SHPRH, LGALS9C, DSTN, IGSF1, PRKD2, ADD1, PCNT, TRPM6, PI4KB, CSNK2A2, CSF2RB, SEMA3G, HDAC1, PLOD1, MYOM3, TAF5, SPTBN2, ARID2, DNAJB5, SACS, C16orf46, DCTN5, CELSR3, MNT, SETD3, DAGLB, PRR5L, ARMC8, TTLL2, SCNN1A, SMTNL2, SSX3, DBNL, INHBC, SMAD3, SRGAP3, SELP, TBX15, TMEM218, CASK, SP5, HYAL1, ADAM28, DENR, RNF10, PARVA, TRIM9, KCNQ3, SMG5, ATP23, SYPL2, C14orf180, SLC16A2, GRAPL, ERN1, DGKZ, KRT9, RAB35, IL17RB, RFC1, MTOR, RPL22L1, HFE, PSMF1, TNFAIP1, PASD1, OASL, AQP6, NGDN, C14orf93, RPS6KA1, NSUN3, PCDH20, MRPL4, ARHGEF7, GLIS3, IQCE, ZCCHC2, FOXL1, AGK, FARP1, SIPA1L1, TOB2, SLC45A4, NFYA, LEP, ITPR3, SARS2, ATAD3C, SLC45A3, VAX1, AGPAT2, ARF5, NUMB, GOLPH3L, BRWD1, TMEM151A, SLC46A3, SHISA5, CWC15, HBEGF, RBMS3, ANKRD52, SH3KBP1, HOOK2, RNF17, DDX39B, NIN, COX6B2, MEX3B, TMEM9, CYP4F22, CDH3, C3orf38, RIPK1, CDC6, WNT8B, GPAM, CHMP1A, CLCN5, FOXO3, KIF5A, HSPB6, TMEM127, ZNF704, TMEM44, PPME1, ARSG, ATOX1, RHD, STX2, TBL1X, RBM44, FAM78A, KDM5A, RTN3, KEAP1, RGS7BP, TMTC2, SYF2, ZNF764, PRPS1, TSPAN16, JADE1, SNX11, CEACAM21, DACT2, DNMT3A, NSUN4, MIF4GD, HS3ST5, OGA, NRN1, FBXL16, LIN9, CASQ2, PPFIA4, CES3, CLINT1, P2RX5, MCU, CLEC5A, IL17C, DHX33, CMKLR1, ST20-MTHFS, ARHGEF2, ITK, HLA-DRA, TRPM2, AAK1, PRELID2, ANKS1A, SCUBE1, PIWIL1, HPS5, MARF1, BCR, KBTBD2, HCLS1, CD22, TMEM250, SORCS1, GMEB2, EIF5B, TRIM67, H2BC15, EMID1, HTR3E, CHRNA6, USP46, WSCD1, SLC8A2, FBXL22, DYNC1LI2, DHRS7, PDE12, PAPLN, MYBBP1A, NLRC3, PLA2G15, UBP1, KLHL21, ODAD1, ARRB1, GBP4, HOXD1, SEPTIN3, HLA-DRB3, SMOC1, CCL5, LIX1L, DHX9, ODR4, ZSCAN22, JAM2, PHC2, NECTIN1, ZMIZ2, DCP1A, CAPN3, EPS15L1, RASL10B, C1orf52, KIAA0513, SLC25A45, ZNF337, MOCS1, MED24, PA2G4, DDC, CNTLN, EXOC3, PHETA1, HYOU1, PELI2, MYRIP, UBR4, RCC2, MAN1A2, ARHGEF38, ITPK1, CD209, ANKRD46, PHLDB2, HMGN1, POLE3, N4BP1, MXD3, TTPA, MAP6D1, PPP4R3B, USB1, JPH3, TMEM39A, TMED10, GID4, ATPAF2, PDE6A, CHST12, TRIM14, GRIA2, HOXC10, RNF38, DDX1, CYB5D2, TYK2, SCARA5, SLC35D1, WNT3, TMEM109, MTHFS, MARVELD1, PRPF38B, TAB1, NCOA4, GPC6, HLA-DRB5, LRRK2, GATA2, TTC14, DGKI, LPAR1, GLIPR2, EEIG2, EDRF1, NIPA2, LRRN1, SASH3, KLHL13, WIPF3, NXPE4, ATG2B, CYP1A2, CPNE2, CATSPERG, RTN4, PAN2, CAPN15, RABIF, UBQLNL, CREBL2, SLC2A5, CYP46A1, PODXL, POLM, CDK2AP2, PRDX6, GABPA, PPP2R5A, ANGPT4, NRM, KCTD15, EXD1, TDRD10, ANKS1B, CROCC, ABHD4, TSPAN14, MAPK8IP1, VSIR, VAMP2, ZNF747, TUSC2, ZNF217, SNAPC3, APOL1, ANKRD42, ENOX2, ZDHHC2, MAB21L3, HEPACAM, PACS1, KLHL24, THSD4, AGPAT1, FANCE, MTNAP1, SLC35E1, NBEAL2, ZNF189, GHDC, DLG1, GGA3, PCDHA13, UBE2D4, NCCRP1, AQP1, RSAD1, BHMT, VNN2, RPL22, GSTM5, GRIA1, CLEC4E, GABRP, PLD1, ADRA2B, CDH23, ZNF488, CHRNA2, FRMD6, SSH1, SPATA31H1, ARHGAP40, SHROOM3, CFAP184, SP1, TIPE2, SCN1B, ZFP3, MARCHF7, WIPF2, CHST6, URGCP, SHC3, KIT, ADAMTS15, KAT2B, DLG2, TRIM11, PCDHA8, PCDHAC2, HAPLN3, KCND1, CXCL9, STEAP2, LHFPL3, CD93, SLC4A1AP, SYNGR3, IGSF11, PPP3CA, HTRA3, RELT, ZNF649, SZRD1, CD79A, VASP, VEPH1, SHISA4, ARHGEF9, LRRC19, PHACTR4, ZNF318, EXOSC7, IL10, IL17A, LRRC46, LGALS9B, SPIRE1, CBS, RAB32, TOMM6, ACY1, ESCO2, PXDN, RECQL, PPCDC, NHLRC3, SGK2, KIAA0040, PDE4D, CHCHD2, KRTAP5-7, EVC, TRIM26, POLE4, TRIM47, SEZ6, ZNF627, CRY2, DCAF12, HAT1, DORIP1, CTBS, PALM3, ZNF678, KIF1B, EPCAM, TET2, SERTAD1, PCDHA7, CHD2, EXOSC3, PIP4K2C, KRTAP5-4, C1orf226, GGT7, FAM107A, SPPL3, C11orf24, CRB1, ESYT2, DEDD, TBC1D24, CORO1C, TIGD6, ABCC10, MICAL3, DRC9, UBE3B, C9orf78, TRAPPC14, PAX3, UCMA, KIAA1755, CDIN1, GDF11, CCL22, MAML2, DPYSL5, GGTLC2, TRIM27, AP2A2, KCNQ1, SH2D4B, PPP2R5C, EPPK1, TERT, ARID5B, ATXN7L1, CREB3L2, SNAPIN, CFL2, PMM2, SOHLH1, ADGRL1, HPS4, ARHGAP45, CNNM3, ALG10, ABCG1, MAL2, HNMT, ZNFX1, RAD52, ZNF585A, DLC1, TAF1, TSPYL5, SELENOP, TBC1D10B, PKHD1, TRUB1, WDR82, FYRD1, PSMD11, CNTN2, PCDHA3, PPAT, RIPK2, CRISPLD2, MARCHF5, HDGF, OSBP, STK11IP, ADARB1, R3HDM2, CSNK1D, MMGT1, SEC14L4, TNRC18, GRWD1, CNOT8, ANKS6, TANC2, CD276, TBL2, ATP5PB, RPS19BP1, SIDT1, FAM219A, MAPK8IP2, CEP164, WFDC6, ZNF853, RNF212B, PACSIN1, SAMD12, FLNA, FUT4, ADAMTS1, SOCS7, MBL2, RNF185, CTCF, ADCY6, SPOCK1, CNTD1, SIAH2, DPT, TFAP2B, CDR2L, CREB3L3, GRAMD1C, GNPDA1, NCKIPSD, ATP11B, KLHL3, SSTR2, IL33, FAM167A, ASCL1, VPS45, CUL4B, SAXO2, SLC6A16, PIKFYVE, ITGA7, TBC1D8, C9orf152, C8orf58, MTRR, DISC1, HAAO, EGFR, PJA2, RNASE9, PCSK1, SETDB2, TAF8, NDST2, NFIA, KCNH4, HEXA, EDN1, MXI1, TGOLN2, RSPO1, NEO1, LGALS3BP, CYBRD1, GCA, UQCR10, SIM2, SEMA4F, CAPN6, MACC1, TRIM22, DCBLD2, GATAD1, PCDHA10, RNF208, PITX3, SLC12A5, TRIM21, ZNF526, MAX, ZNF616, SAP30BP, CD248, REEP5, SGPL1, KIDINS220, SATB2, MME, ZIM2, CD177, RFNG, SEC14L2, ADGRD2, KIF13B, ABHD10, PTPA, EIF4H, APOOL, SNN, NFXL1, SV2A, SCN4B, HMOX2, RAPGEF2, CAPN5, KDM4B, CXorf38, ATL1, FAM168A, PSME3, PCDHA9, C3orf70, MFAP3L, ST8SIA5, GALNT10, LPAR5, HRH3, FIBIN, AGFG2, ISOC1, ISY1, MGAT1, CCNT1, WNK1, RALGAPA1, YPEL2, POLDIP2, GGA2, FRMPD1, HMGA1, ANO1, CDH26, SORBS2, ZBTB5, AHNAK, PLPP6, KL, DDIT4, WFS1, CASTOR1, PLXNB1, RABGAP1L, PSMB2, PIK3IP1, NUP50, FTSJ1, CYP21A2, ZNF527, AFM, KLHL25, ANO6, LAIR1, GIGYF2, CARHSP1, NIBAN1, SNURF, CCDC86, PRC1, ZNF623, CENPF, MRTFB, PDZK1IP1, FXYD6, PLPPR5, RCL1, CATSPER2, FSTL1, HPS3, SCARF1, SCN5A, CXCL14, CACNG7, ACVRL1, GTPBP1, GPR68, SERPINE2, DNAAF8, RTL6, KRT85, RAB12, DHCR24, CCNI2, HEG1, HRH2, PTPN20, RAB31, HSD11B1L, ATP8B4, VPS26A, SAMD4A, BCAS3, TMEM214, KLK13, TAPT1, CTPS2, SLC30A6, FAT4, PIN1, BMP8B, GPR183, TSPAN9, CLEC17A, STOX2, LRRC59, ACO2, TET3, ZCCHC17, PRPF31, UBE2F, ADD2, MMP24, MCAM, CSGALNACT1, CSMD2, PHF12, KCNK13, EML6, PCDHA12, DOCK3, RMND5A, MAPK10, APLNR, BTBD19, UCHL5, TMEM222, SHE, PDAP1, RDH8, PCDHA2, CTNNA1, ARSB, KBTBD11, LENG9, PPP1R10, RS1, SYT9, CYP2U1, ATP1A2, KCNA7, PRND, FGFR2, CYB5D1, LCE2D, EDEM1, TRIM25, PTPRM, DIPK2B, MYL10, GDE1, GDF2, SSR1, SMG1, LOXL2, DDX20, CBLN3, SNX24, THNSL2, KCNA6, NDRG4, PCDHA1, POC1A, TRARG1, DMAC2, HIVEP3, KLHL18, RALGAPB, DVL3, FRMD1, FZD3, AKAP1, TBC1D13, ELMOD3, ACER2, EXOC7, RERG, VSNL1, EMC10, NOTCH1, CCR9, GNPNAT1, KTI12, NFKB1, PTGR3, FAM149B1, PRKAA1, NOL12, TTLL4, EHD3, MARK2, GLMP, ZNF81, CAD, FCGR2A, CDH11, IFNAR1, KRT38, BLTP3A, NFATC4, CHRNB4, TNNI3K, TLE5, CREB3L4, DCAF17, ZNF708, GPD1, ZNF517, SHISAL1, GPR107, SLC25A15, ICAM4, OTOF, KEL, NKD1, TRIM5, ALPG, WBP11, VEZF1, GOLIM4, PPP1R1C, ADPRS, LRPAP1, SLC25A23, SMAD4, SERPINB2, WDR41, UNK, DAAM2, RBBP5, LYZL6, AIFM1, TIMM17A, PSAP, CAPN14, HDAC5, LASP1, SPMIP5, MYO5C, REEP3, CDH19, S100P, CD300A, ZDHHC18, FES, STK10, CD5, CCDC146, CPLX3, CELF1, CREG1, FBXW7, SAMD5, SSBP1, TMEM86A, EPB41L3, HSF4, DAPK3, DDX21, CPEB1, PDLIM5, PARM1, CABP7, WBP2, AP1M2, THBS1, WNT7B, CTNNBL1, NDUFAF3, CFTR, BAG1, PLCD4, CCDC9B, HROB, HPCAL4, ANKRD53, ADAMTSL5, DIO1, TTL, SYT3, HNRNPUL1, DNAAF9, NSUN7, CYP11B2, ACACA, POU2F1, DUSP18, FAM177A1, DHDDS, SLC7A1, IRF5, KMT5B, DTHD1, AK1, CCDC6, SEPSECS, BMS1, UBE2Z, ELOVL2, VGLL4, EDEM3, PKP2, ATXN7, SACK1F, SRP72, CSNK1G3, ZMAT2, HACE1, IRX6, ZNF416, TLCD3B, RGSL1, SMR3B, CA4, BZW2, P2RX4, TMEM268, SLAMF1, TOMM40L, MRPL49, C2CD4C, DMBX1, MFAP1, DLGAP4, SLC22A25, ZBTB22, PRR20A, ITGAM, LIMK2, PTCD2, GPD2, HAL, KCNN3, THUMPD1, B3GALT6, LYPD6B, SNX22, LRP3, CELF2, USP36, NR2F6, ADAMTS13, DLL4, PABPN1, TK2, SYT13, FCAMR, TRIM33, PCDHAC1, ANK1, ACVR2A, TSPAN17, MPEG1, SNX29, NUP205, PTPRD, TMEM229B, ARL4C, STAT3, MARK1, CTNNBIP1, HOXA1, SMIM2, HNRNPD, TTC7A, MEAF6, ZNF2, MBD2, PCBP4, PDZD4, XDH, PHYHD1, TMEM150A, ANXA6, ZDHHC15, PIGZ, KRAS, SMCO3, RORA, DIRAS2, INPP5K, CA7, TCAF2, CERS3, PLEKHA6, KCNS1, ZNF618, TTC33, SCRT2, VPS52, CHAF1B, TBC1D5, SLC17A3, GFAP, ARHGEF37, ZNF740, MIP, ILRUN, RHOQ, PTBP1, CEACAM5, RAD18, MBOAT7, ABLIM3, LARP6, CIAO3, PROP1, HMOX1, PKD1L2, DDX11, MTUS2, KCTD16, EIF2B3, TMEM164, SCARB1, MAGEE1, SEC24C, BTF3, TXLNB, ARX, MUC12, SPTBN1, SF3A1, C16orf86, AMMECR1, C16orf89, ZBTB1, MYH15, EMB, RLF, CTNND1, KCNC4, CTAGE1, FOXP2, DENND10, C8orf82, FBXO36, BSPRY, CDK8, NQO1, CILK1, SEPTIN8, C11orf58, MAT1A, KCNJ10, PTCHD1, GABBR2, NFASC, OR7D2, RAB11FIP5, GJA4, RPL28, HIGD1A, FAM110B, ELMO2, GRK3, HLA-DRB1, DENND2D, MX2, WFIKKN2, CRMP1, MEOX2, EP400, THEM4, FGD6, RAG1, C1QA, RAB6B, HAPSTR1, MORN4, ADISSP, SLC6A8, HLA-DRB4, TMSB15A, CDS1, FOXM1, HPCA, RPRD1B, DST, TMEM106B, ADCK2, ZMAT3, UBR7, GUCA2B, CD300LF, FNDC5, PBX2, CBX4, CALN1, ERMN, PIH1D1, S100A1, LCP1, RNF135, TMEM41A, GPM6B, PEG10, SCAMP2, CDC50B, PCDHA4, ZNF185, MTM1, PDXK, SH3PXD2B, ALDH3A2, ITGA10, SAMD9L, TIPARP, PKP3, ACBD6, CCL19, OCIAD2, CD28, SMARCC2, MAOB, LDB2, SGTA, SNED1, RAB18, TACR1, ATP5MC3, PLA2G5, BAHD1, TIRAP, SDR39U1, GPM6A, BCL9L, CEP41, TMEM184B, FCGR2C, EIF2B1, TNFRSF1B, STKLD1, ZNF207, CD47, PLXNA1, ZNF707, ZNF273, BTNL8, ZNF233, ASPRV1, SIGLEC1, TSN, POLR3D, C3orf18, CTSO, CWC27, IQSEC3, SYNRG, SUV39H2, KLHDC10, RNF20, FAM171B, ABRAXAS2, ZNF469, TMEM201, SYDE1, SSR2, MCRS1, GREM2, RHOBTB1, CCKBR, MYH9, GTSF1, BACE1, PSMB11, ZNF446, CHMP6, ATF7IP2, LY6E, FUT6, MAPKAPK3, STAC, MRGPRX2, RNF41, TP53I11, B4GALT6, KLF6, LYPD6, ZNF544, CD244, TLR4, CYFIP2, KREMEN1, PML, MYLK, REM2, FADS1, TTLL3, PCDHA6, NAMPT, TRMT61B, LIN7C, SLC30A9, RLIM, CSKMT, ARSI, SEPTIN6, CACNG1, MAPRE1
